Paper: PMC3585308
Source: Rummagene, which extracts columns of genes from supplementary tables. Genes are given as human symbols even where the study used another organism, and not in the table's order.

Column: pone.0056599.s001.doc-0-gene
Caption: (WES) was performed using the Illumina platform in all 4 individuals (Methods S1 in **File S1**)  Supporting methods, tables, references. Methods S1. Table S1, Variations predicted to impair protein function exclusive to classical RTT patients. Table S2, Variations predicted to impair protein function exclusive to Z-RTT patients. Table S3, Variations predicted to impair protein function in discordant RTT patients. References S1.(DOC)  Click here for additional data file
Genes (106): ABCA13 ALPP AOX1 AP4M1 ARMC9 ASMT ATF6B ATP12A ATP8B2 ATRN C17orf58 CCDC39 CDSN CFAP61 CLCA2 CNKSR2 CNTNAP2 COG2 COL21A1 COL24A1 CPZ CUL9 CYP24A1 DHX33 DIRAS2 DNAAF9 DNAI3 DNAI7 DNASE1L3 DNHD1 DSE ECE2 EPB41L4A FAM135B FAT4 FYCO1 GCC2 GCSAML GFPT2 GIMAP1-GIMAP5 HAPLN3 HELZ2 HSPA14 ISOC2 KCNJ14 KIF7 KIF9 KLK14 KRTAP4-11 LAD1 LPA LRIG2 LRIT3 LRRC34 MDN1 MTRR MYO9A NCAPG NF1 NLRP5 NOM1 NUDT22 PABPC1 PBX3 PDE3B PDE4DIP PIEZO1 POLE PPP2R5E PRKD3 PROCA1 PRR16 PRTN3 PSG2 RICTOR RPL3L RYR1 SBNO2 SH3RF3 SHMT1 SLC10A2 SLC26A11 SLC5A5 SLX4 SMTNL1 SPATA2 SPOCK3 STK10 STRN4 STX11 TM7SF2 TRANK1 TRIM36 TTC3 UMODL1 UPP1 USP17L2 VSIG10 VWA8 WARS1 YTHDC2 ZFYVE19 ZNF570 ZNF665 ZNF764 ZNF99

Column: pone.0056599.s001.doc-1-gene
Genes (80): ADAMTS8 AGO4 ANK3 ANXA3 ASH2L ASL ATP10A BCAS1 BTN3A1 C14orf93 C19orf44 CCDC102B CCDC3 CCR10 CHD1L CLASRP COG7 COL5A1 CPOX DCHS2 DHRS7 DNAH10 DYNC2I1 EPX F2 FUT6 GALNT10 GARIN6 GASK1A GLDC GRK5 GRTP1 GXYLT1 H6PD HIRIP3 HTR5A IFNLR1 IFT22 IL25 KDM2B KLHL17 KPRP LARP1B LCN8 LRRC56 LRTOMT MNMIP1 MPEG1 NBPF1 NCAPG2 PCDHGA10 PCSK5 PDZRN4 PLA2G4F PRAMEF4 PSMD8 PSORS1C1 RBM20 RSPH1 RUBCNL SAMD3 SEMA4G SERPINA10 SFRP4 SNX19 SPTBN5 SPZ1 THAP6 THOC1 TJP2 TRIM39-RPP21 TRPM1 TTC24 UGT2B7 WDR17 XIRP1 ZC2HC1C ZC3HC1 ZDHHC5 ZNF337

Column: pone.0056599.s001.doc-2-gene
Genes (63): ABCA8 ACACB ADAMTSL3 ADCY9 ALMS1 ARK2N C8orf74 CCDC74A CDCP2 CELA1 CIB1 COG4 CYP1B1 DGKQ DHDH DOP1B EI24 ERICH6 FAM135A FAM24B FER1L6 FIGNL2 FUCA1 GPATCH4 HIVEP2 IQSEC2 KMT2C KRT3 KRT76 KRTAP4-8 L2HGDH MAGEB6 MAN2C1 MAP2 MEOX2 MICA MTUS2 MYH15 NEK3 PCDHA1 PCNX2 PIEZO2 PRAG1 PTCHD4 RBMXL3 RIPK3 RIPOR1 RP1L1 RTN3 SAMD9 SLC35H1 SPATA20 SRA1 SYTL2 TDRD5 TG TMEM201 TMPRSS12 UGT3A2 USH1C ZNF442 ZNF492 ZNF626
